Paper: PMC5611723
Gene lists read by software from the paper's tables and supplementary files (Rummagene). Names were converted to human gene symbols, whatever the organism studied; row order is not kept.

Column: tp2017154x3.xlsx-761_de_gene-Table_S4_761_genes_showed_P-value_0_05_without_multiple_testing_correction_by_all_three_methods
Caption: Click here for additional data file
Genes (735): A4GALT, AATF, ABCB1, ABCD4, ACAP3, ACSL4, ACSL5, ACVRL1, ADAM23, ADAM33, ADAMTSL1, ADAMTSL4, ADGRB3, ADGRL4, ADRA1B, ADRA2A, AEBP1, AGER, AGTRAP, AKAP8L, ALCAM, ALPL, AMPH, ANKRD10, ANKRD50, ANP32B, ANXA2, AOC3, AP1S2, AP3M2, APBB1IP, APOL1, APOL6, APOLD1, ARAP3, ARHGAP20, ARHGAP29, ARHGAP36, ARHGDIG, ARK2C, ARL15, ARL4C, ARL6IP4, ARMH1, ARRDC2, ARRDC3, ASGR1, ASPDH, ASPHD1, ATAD3B, ATAD3C, ATF3, ATOH8, ATP5F1D, AZGP1, B3GALT2, B4GALT1, BACE2, BCAM, BCAT2, BCL3, BCL6, BCL6B, BCL7C, BGN, BMP1, BST2, BTBD10, C11orf96, C16orf89, C1QL1, C1QL2, C1QL3, C1QTNF1, C1QTNF6, C1R, C1S, C1orf226, C2CD2, CACNA1E, CACNA2D1, CARTPT, CASP7, CAVIN1, CAVIN2, CBLN2, CBR3, CCDC57, CCDC69, CCL2, CCN1, CCND3, CCNL1, CD151, CD160, CD200, CD248, CD44, CDH10, CDH12, CDH13, CDH5, CDK2AP2, CDK5RAP3, CDK8, CDKN1A, CDKN2C, CEACAM19, CEBPB, CEBPD, CFB, CFH, CHCHD10, CHKA, CHRM3, CHST3, CHSY1, CITED2, CLDN5, CLEC2B, CLEC3B, CLIC1, CLK1, CMTM3, CNGB1, CNN2, CNR1, COL18A1, COL4A2, COL6A1, COL6A2, COL7A1, COPS4, CORT, COXFA4L2, CPLX3, CRABP2, CRHBP, CRIP1, CRISPLD2, CRTC2, CRYAB, CSRNP1, CUL9, CXCL1, CXXC5, DAZAP1, DCK, DCX, DCXR, DMPK, DNAH6, DNAJC6, DOCK6, DPP10, DPP7, DRD5, DTX3L, EBF4, ECE1, ECHDC2, ECI1, EDN1, EEF1D, EEIG2, EFNB3, EGFL7, EHD2, EIF4EBP1, ELOVL7, EMP1, EMP3, ENG, ENPP5, EPHA2, ERG, ESAM, ETV6, F11R, FABP7, FAM13B, FAM163A, FAM163B, FAM174C, FAM193B, FAM43A, FAM89A, FASTK, FBLN5, FBXW4, FCGBP, FGF12, FGF17, FGR, FKBP10, FLNA, FNDC4, FOXC1, FOXF1, FOXP1, FSTL3, FSTL5, FTCD, FXYD5, FZD4, G3BP2, GABARAPL1, GADD45A, GADD45G, GALNT14, GALNTL6, GBP1, GBP2, GCNA, GCSH, GGT5, GIMAP5, GIT1, GJA4, GLCE, GLI4, GLIS2, GLIS3, GLS, GNB3, GNB4, GNG11, GOT1, GPR12, GPR137C, GPR179, GPR35, GPR4, GPR61, GPRC5C, GPX3, GRIA2, GRIK3, GRIP1, GSDMB, GSTP1, H1-2, H2AX, HAP1, HAUS7, HBA1, HBA2, HBB, HBEGF, HEY2, HFE, HHEX, HIF3A, HLA-A, HLA-B, HLA-C, HLA-E, HLA-F, HMGB2, HMGCLL1, HMOX1, HNRNPU, HOPX, HS6ST2, HSD3B7, HSF4, HSPB1, HTR2A, HTR2C, HYAL2, ICAM1, ICAM2, ID1, IER5L, IFI27, IFI35, IFI44, IFI6, IFIT3, IFITM1, IFITM2, IFITM3, IGFBP3, IGFBP7, IL1R1, IL32, IL4R, IRF1, IRF7, IRF9, ISG15, ISG20, ISLR2, ITFG1, ITGA5, ITGAX, ITPR3, ITPRIP, JAG1, JDP2, JMJD6, JUND, KANK3, KCNA1, KCNC2, KCNE4, KCNJ3, KCNK3, KIF19, KLF15, KLF6, KLHL25, KRAS, L1CAM, LAMA5, LAMB2, LATS2, LCNL1, LDLR, LENG8, LFNG, LGALS3, LGI4, LIME1, LIMS2, LINGO2, LMF1, LMNA, LMO2, LMOD1, LMTK2, LNX1, LRRC32, LRRC55, LRRFIP2, LRRN3, LTBR, LY6G5B, MAB21L1, MAF, MAFF, MAGEL2, MAP2K2, MAP2K3, MAP3K11, MAP3K6, MAPK11, MAPK8, MAPKAPK2, MBD3, MBLAC2, MC1R, MCL1, MCRIP2, MDK, MFSD2A, MGP, MICA, MICALL2, MIDN, MKNK2, MLKL, MLXIPL, MMP14, MMP17, MMRN2, MN1, MOAP1, MOV10, MRAP2, MRPL23, MRPL41, MSN, MSRB2, MSX1, MT1E, MT1F, MT1G, MT2A, MTA2, MTHFD2, MUC1, MUC20, MUC6, MX1, MXD1, MYCBP2, MYCT1, MYH14, MYL12A, MYL9, NAA16, NAALAD2, NALCN, NANOS3, NAP1L3, NDOR1, NDUFA3, NDUFAF8, NECTIN2, NEDD9, NENF, NES, NETO2, NFATC3, NFKB2, NFKBIA, NHERF2, NIBAN2, NLRC5, NME4, NNAT, NOD1, NOP2, NOSTRIN, NOTCH4, NPDC1, NPFF, NPY, NQO1, NR2F1, NR2F2, NR4A2, NTSR1, NUDT10, NUPR1, NXN, NXPH1, NXPH2, NXPH3, NXPH4, OAS2, OAS3, ODAD3, OLFML2B, OLR1, OPRK1, OSGIN1, OSMR, OVGP1, OXCT1, P3H3, P4HA1, PAQR5, PARP10, PARP12, PARP14, PAXX, PCDH11X, PCDH17, PCDH8, PCOLCE2, PDE1A, PDLIM1, PDLIM2, PDLIM4, PEAR1, PECAM1, PEG3, PER1, PERP, PGF, PGGHG, PGM2L1, PHACTR2, PID1, PIK3CB, PILRB, PIM1, PKDCC, PLA2G5, PLAAT4, PLAC9, PLCB3, PLCD4, PLD4, PLEKHA4, PLEKHF1, PLEKHG1, PLEKHG2, PLEKHO1, PLIN2, PLK5, PLOD1, PLP2, PLSCR1, PLXNC1, PNMA1, PNMA8A, PNOC, PNP, PODXL, POLD4, PPP1R14B, PPP1R14C, PPP1R18, PPP1R3B, PRKCE, PRKCH, PRPH2, PRR14, PRR5, PRX, PSMB9, PTBP1, PTH1R, PTP4A3, PTPRCAP, PTPRO, PTPRT, PXN, PYGL, RAB13, RAB20, RAB34, RAMP1, RARRES2, RASD1, RASGRP1, RASIP1, RASL11B, RBCK1, RBM33, RBM6, RBPMS, RCN2, RELA, RELB, RELL1, RELN, REPS2, RFNG, RGS11, RHBDD3, RHBDF1, RHOC, RHPN1, RIN1, RIN3, RNF144B, RNF208, ROBO3, ROBO4, ROM1, RPL18, RPL29, RPL35, RPL37, RPS15, RPS19, RPSA2, RRAGB, RRAS, S100A16, S100A6, SACS, SAP25, SAT1, SCG2, SCN7A, SDAD1, SDK2, SDSL, SELENOM, SELENOO, SEMA3C, SEMA3E, SEMA3F, SERPINA3, SERPINE1, SERPING1, SERTAD1, SERTM1, SESN2, SFRP2, SH3TC1, SHC1, SHC2, SHISA9, SIGIRR, SIK1, SIRAL2, SIRT7, SIX5, SKAP2, SLC11A1, SLC12A7, SLC17A8, SLC25A1, SLC25A28, SLC25A29, SLC25A37, SLC25A40, SLC25A41, SLC27A1, SLC27A3, SLC2A13, SLC2A4RG, SLC3A2, SLC6A15, SLC6A17, SLC7A2, SLC7A5, SLF1, SLIT2, SLITRK5, SMAD6, SMARCD2, SMIM43, SMTN, SNCA, SORBS3, SORCS3, SOSTDC1, SOX18, SPMIP6, SPOCD1, SPR, SQOR, SRARP, SRGN, SST, ST8SIA4, STARD8, STAT1, STAT2, STAT5A, STK40, STT3B, SUCLA2, SULF1, SUPV3L1, SYNM, SYNPR, SYT17, SYT6, SYTL5, TAGLN, TAP1, TAPBP, TBR1, TBX2, TBX3, TCAP, TCEAL6, TCN2, TEAD2, TECPR1, TGIF1, THBD, THBS1, THBS4, THEMIS, THSD4, TIE1, TINAGL1, TM4SF1, TM4SF18, TM9SF2, TMBIM1, TMC4, TMEFF2, TMEM132D, TMEM196, TMEM219, TMEM38A, TMEM79, TMEM86B, TNFAIP2, TNFRSF12A, TNFRSF14, TNFRSF1A, TNFRSF1B, TNIP2, TP53I13, TPM2, TPM4, TRAF2, TRAF4, TRIM22, TRIM26, TRIP10, TRIP6, TRPV2, TSC22D4, TSLIG3B, TSSC4, TTC21A, TUBA1C, TUBB6, TUSC3, TXNIP, UAP1L1, UBASH3B, UBN2, UBTD1, UBXN11, UNC5D, UPP1, VAMP5, VEGFB, VPS35, VPS37B, VSIR, VSTM2A, VWCE, VWF, WDR47, WFDC1, WWTR1, XAF1, XBP1, XKR4, YJU2B, ZC3HAV1, ZCCHC12, ZDHHC11, ZDHHC18, ZFAND2A, ZFP36, ZGLP1, ZIC1, ZNF33B, ZNF358, ZNF444, ZNF516, ZNF580, ZNF581, ZNF692, ZNF768, ZNF787, ZNF804A, ZNF83, ZRSR2, ZYX
